Paper: PMC10558374
Source: Rummagene, which extracts columns of genes from supplementary tables. Genes are given as human symbols even where the study used another organism, and not in the table's order.

Column: 216_2023_4895_MOESM1_ESM.docx-0-Compound
Caption: 240 °C, and the EI source and quad were kept at 230 °C and **1**  Supplementary file1 (DOCX 138 KB)
Genes (5): C2, C5, C6, C4A, C3
